Paper: PMC9100132
Gene lists read by software from the paper's tables and supplementary files (Rummagene). Names were converted to human gene symbols, whatever the organism studied; row order is not kept.

Column: molecules-27-03011.nxml--Stem_Cell_Surface_Marker
Caption: antineoplastic drugs that could potently arrest stem cell expression in tumor tissues is necessary. **Table 1**  Stem cell surface markers in various cancersCD44CD90CD133CD271ALDH1EpCAMCD24CD166CD26
Genes (8): ALCAM, ALDH1A1, CD24, CD44, DPP4, NGFR, PROM1, THY1
